Gene lists read by software from the paper's tables and supplementary files (Rummagene). Names were converted to human gene symbols, whatever the organism studied; row order is not kept.

Genes (10): APC, BAG3, BNIP3, EGFR, FASLG, GPX3, ITGAE, MAPK3, MMP9, S100A10
Column: v1.xml-Table_2-Genes

Genes (9): APC, BAG3, BNIP3, EGFR, FASLG, GPX3, ITGAE, MMP9, S100A10
Column: v1.xml-Table_3-Genes

Paper: PMC3376649
